Gene lists read by software from the paper's tables and supplementary files (Rummagene). Names were converted to human gene symbols, whatever the organism studied; row order is not kept.

Genes (13): CD19, CD24, CD27, CD38, CD40, CD69, CD80, CD86, CR2, CXCR3, CXCR5, FAS, SDC1
Column: DataSheet_1.docx-2-Specificity

Genes (12): CD27, CD28, CD38, CD4, CD8A, CXCR5, DPP4, FAS, ICOS, IL7R, KLRG1, SELL
Column: DataSheet_1.docx-3-Specificity

Paper: PMC11317765
